Paper: PMC7131892 (part 128 of 222)
Gene lists read by software from the paper's tables and supplementary files (Rummagene). Names were converted to human gene symbols, whatever the organism studied; row order is not kept.

Column: NIHMS1554664-supplement-Sup_DataSet_4.xlsx-GO_AD_FB-Unnamed_252
Genes (18): ABLIM3, APOA2, ATG7, BCL2L11, EPHA2, GPSM1, HIPK1, HTT, IPO9, NOD2, NRAP, NRIP1, PFKL, POGLUT1, RPS6, SFN, TP53, WHAMM

Column: NIHMS1554664-supplement-Sup_DataSet_4.xlsx-GO_AD_FB-Unnamed_253
Genes (18): ARRB1, BDNF, CCT8, CYP2A13, EFHD2, FEV, FOXK2, IHH, KCTD15, MYO5A, NPM1, PEX19, RHEBL1, RPL12, SIRT3, SPRN, STC1, TNKS

Column: NIHMS1554664-supplement-Sup_DataSet_4.xlsx-GO_AD_FB-Unnamed_254
Genes (18): ADAM10, CDK5R1, CTNND1, DISC1, EFCAB7, EOMES, HAP1, MCOLN2, MTA1, NFKBID, NUAK2, PLCG2, RUNX1, RYR2, SERBP1, SMAD4, TIAM1, TRPM2

Column: NIHMS1554664-supplement-Sup_DataSet_4.xlsx-GO_AD_FB-Unnamed_255
Genes (18): CALM1, CALM3, CAPN10, CCN1, CTNNB1, DHX36, DLL1, KEL, KIF11, NEUROD1, NFIC, PANX3, PYHIN1, RADIL, RANBP17, RHOG, SETD3, TGFBR2

Column: NIHMS1554664-supplement-Sup_DataSet_4.xlsx-GO_AD_FB-Unnamed_256
Genes (18): ADAMTS9, ALDH9A1, AVPR1B, CIRSR, CX3CR1, DISP1, IFI16, IPO7, MAML2, MIEF2, MSX1, MTOR, NR2F6, PPM1E, PRDM15, PTPRF, RPL10A, TRIM63

Column: NIHMS1554664-supplement-Sup_DataSet_4.xlsx-GO_AD_FB-Unnamed_257
Genes (18): ARIH2, ATG13, CNEP1R1, DNAH3, GBP5, ILDR2, ITGAV, LGALS9, NECTIN4, PLN, POU3F2, PYGO2, RYR3, S100B, TBX19, TGM2, THOC7, TIPARP

Column: NIHMS1554664-supplement-Sup_DataSet_4.xlsx-GO_AD_FB-Unnamed_258
Genes (18): BMPR2, CCNL1, CES1, CGN, DYNC1I1, ENSA, ERBB4, HEYL, MAPK8IP3, NUP62, POU2F1, PRMT2, RHOC, SELENOT, SFN, SPTA1, UBE2L3, WNT10B

Column: NIHMS1554664-supplement-Sup_DataSet_4.xlsx-GO_AD_FB-Unnamed_259
Genes (18): ADAM15, ARL2, ARNT, BNIP3, GSTM2, LAYN, OXA1L, PITX2, POU3F1, PTPN11, PYDC1, PYHIN1, RCHY1, RORC, SAFB, SYNJ1, TDG, TGM2

Column: NIHMS1554664-supplement-Sup_DataSet_4.xlsx-GO_AD_FB-Unnamed_260
Genes (18): ACVRL1, AKAP5, ARL2, CDK5R1, IFI16, MCU, NALF1, NCKIPSD, PAQR6, PHLDB2, REN, RFX5, SAP30, TKT, TPPP3, UBB, UGT2B11, WWOX

Column: NIHMS1554664-supplement-Sup_DataSet_4.xlsx-GO_AD_FB-Unnamed_261
Genes (18): AS3MT, BCL9L, CALM3, CITED2, COX19, CREB3L4, DTX3L, EIF2A, F2, FOXH1, IL15, MAP3K12, PLA2G1B, POM121L12, PPP1CB, SMCR8, TMF1, USP16

Column: NIHMS1554664-supplement-Sup_DataSet_4.xlsx-GO_AD_FB-Unnamed_262
Genes (18): AGTR1, GATAD2B, HCLS1, IQGAP1, KCNS2, KCTD7, MIEF2, MOCS2, MRTFB, PCNT, PINX1, PKHD1, PPP2R2A, RPS29, SENP2, SFRP2, SSTR5, TBX20

Column: NIHMS1554664-supplement-Sup_DataSet_4.xlsx-GO_AD_FB-Unnamed_263
Genes (18): ALK, ALPL, ARIH2, CCDC66, GPX1, INS, ITGA1, LYN, MEIS1, PARN, PRKCD, RUSC1, RXRA, SHH, STXBP5L, TENM2, TERT, TYSND1

Column: NIHMS1554664-supplement-Sup_DataSet_4.xlsx-GO_AD_FB-Unnamed_264
Genes (16): AGL, ARHGAP18, GBA1, GRIN2B, ILDR1, LRPAP1, MARVELD3, MTF1, PI4KA, RACGAP1, SLC6A1, SOX17, SSBP2, STK17A, TRIM8, YOD1

Column: NIHMS1554664-supplement-Sup_DataSet_4.xlsx-GO_AD_FB-Unnamed_265
Genes (16): ADIPOQ, AQP1, CDK5, DHRS4, ECE2, EGFR, GABRB1, KLHL21, KSR1, LYN, NEUROD2, PITX2, SLU7, ST18, SUPT3H, UBE2N

Column: NIHMS1554664-supplement-Sup_DataSet_4.xlsx-GO_AD_FB-Unnamed_266
Genes (16): BRAF, CLDN1, DGKQ, FNDC1, HMGB2, ITGB3, KIF26B, MYORG, NACA, NFIB, PTEN, RPL7A, SETD2, SH2B1, TOM1L1, UGT1A9

Column: NIHMS1554664-supplement-Sup_DataSet_4.xlsx-GO_AD_FB-Unnamed_267
Genes (15): ATP1A1, AURKB, CAV3, CFL2, DISC1, EPHA5, HAND2, MRTFA, NR6A1, PRNP, SH3GLB2, SKI, TOB1, UGT1A1, VIRMA

Column: NIHMS1554664-supplement-Sup_DataSet_4.xlsx-GO_AD_FB-Unnamed_268
Genes (15): ANKRD2, COLEC12, CORIN, FES, IGFBP7, ITGA2, LRRC4C, MALT1, MAML3, NOTCH1, SKAP1, SLC35D3, TEKT4, UGT1A8, WRN

Column: NIHMS1554664-supplement-Sup_DataSet_4.xlsx-GO_AD_FB-Unnamed_269
Genes (15): CAV3, CLTC, CNOT12, COPS2, GAS6, KCNB1, MYD88, NACC2, NIPBL, PBXIP1, PHF2, PRPF18, SRD5A1, TGFBR2, UGT1A10

Column: NIHMS1554664-supplement-Sup_DataSet_4.xlsx-GO_AD_FB-Unnamed_270
Genes (14): ARRB2, CCT3, CRHBP, FRS2, METTL3, NPM2, PLCB1, PRKD1, RELA, TENM4, TERT, TFDP1, UCN, ZEB1

Column: NIHMS1554664-supplement-Sup_DataSet_4.xlsx-GO_AD_FB-Unnamed_271
Genes (15): ACY1, CDA, CLASP2, COMMD1, E2F7, FERMT3, HEY1, HEYL, MESP1, NCOA6, RUVBL2, TCF7L2, TP53, UBE2G2, VIP

Column: NIHMS1554664-supplement-Sup_DataSet_4.xlsx-GO_AD_FB-Unnamed_272
Genes (15): API5, ARHGDIA, CDK5, CLRN1, EGFR, FCER1G, GLMP, GREM1, NKX6-2, PLCB3, PRKD1, RAB11B, TRIB1, UGT1A7, UVSSA

Column: NIHMS1554664-supplement-Sup_DataSet_4.xlsx-GO_AD_FB-Unnamed_273
Genes (14): ALDOA, APBB1, CTHRC1, HMGA2, JUP, KIF15, PGRMC2, PRKN, RPTOR, SCUBE1, SMAD3, SRA1, SYBU, UGT1A4

Column: NIHMS1554664-supplement-Sup_DataSet_4.xlsx-GO_AD_FB-Unnamed_274
Genes (14): AMFR, AOPEP, DACT1, FBXO22, HMGB2, ITGB1, MAP9, MAPK4, MSGN1, MUC1, MYCBP, STAC3, SYNPO2L, TLR6

Column: NIHMS1554664-supplement-Sup_DataSet_4.xlsx-GO_AD_FB-Unnamed_275
Genes (13): ABRA, CAMK2G, CASP3, CD226, CRYAA, EEF2, GRB7, MCIDAS, NSD1, POU4F2, RNF169, SHROOM1, UBE2L3

Column: NIHMS1554664-supplement-Sup_DataSet_4.xlsx-GO_AD_FB-Unnamed_276
Genes (14): ANK3, CMKLR1, CREBRF, CTNNB1, FLI1, KIF6, LARP6, NTF3, PATL1, RBM14, SAPCD2, SIK1, TCF7L2, TRAPPC10

Column: NIHMS1554664-supplement-Sup_DataSet_4.xlsx-GO_AD_FB-Unnamed_277
Genes (14): AKT1, BRMS1, CDK12, CDK5, CYP17A1, GTF2A1L, HHEX, HNF4G, NF2, PCBD1, RBPJ, SLC51B, TOR2A, TWF1

Column: NIHMS1554664-supplement-Sup_DataSet_4.xlsx-GO_AD_FB-Unnamed_278
Genes (14): ADAM8, ADM, CBLC, CEBPA, COL3A1, FZD4, INSIG1, KIF27, MAPT, MED30, SHKBP1, TAF10, TEPSIN, ZIC1

Column: NIHMS1554664-supplement-Sup_DataSet_4.xlsx-GO_AD_FB-Unnamed_279
Genes (13): ACP4, ADAM17, B2M, C15orf62, CD3G, GATAD2A, GPER1, HNRNPU, HSD17B12, MISO1, NF2, REEP3, SHOX2

Column: NIHMS1554664-supplement-Sup_DataSet_4.xlsx-GO_AD_FB-Unnamed_280
Genes (13): BCL10, CHRNB2, DDIT3, DRD2, DST, GJB2, NR4A2, PDE2A, PFN3, PLK1, SKA3, SRRM2, VAMP5

Column: NIHMS1554664-supplement-Sup_DataSet_4.xlsx-GO_AD_FB-Unnamed_281
Genes (13): AVPR1A, CRTC2, DMP1, EML5, FAM107A, FEZF2, FOSL1, KCNAB1, LILRB4, RGPD4, SIDT2, SMAD3, STRIP1

Column: NIHMS1554664-supplement-Sup_DataSet_4.xlsx-GO_AD_FB-Unnamed_282
Genes (13): ABRAXAS2, AKTIP, ATXN2L, CEBPG, DUSP10, GMFB, MAPT, NACC1, NKX3-1, SLC22A9, SPHK1, UTRN, WNT10B

Column: NIHMS1554664-supplement-Sup_DataSet_4.xlsx-GO_AD_FB-Unnamed_283
Genes (13): ADRA2A, CAST, CC2D1B, DYNC1H1, JTB, NHLH2, NKX3-1, PHB1, POLR3D, SHISA6, SPACA9, SQSTM1, ZFPM2

Column: NIHMS1554664-supplement-Sup_DataSet_4.xlsx-GO_AD_FB-Unnamed_284
Genes (13): ASAP1, CACNA1C, CEP295, GABPA, GOLGA2, HEXIM2, NF1, NLRP3, OR51E2, PIDD1, RAB13, SRC, VGLL2

Column: NIHMS1554664-supplement-Sup_DataSet_4.xlsx-GO_AD_FB-Unnamed_285
Genes (13): AKR1C2, ATOH8, CDK1, CEP57, CRK, JUN, KCNF1, KLF10, PARP1, PIWIL2, PTPRD, SRC, TRIM68

Column: NIHMS1554664-supplement-Sup_DataSet_4.xlsx-GO_AD_FB-Unnamed_286
Genes (13): BATF, CCT2, CD2BP2, CDT1, FOS, HTT, KMT2D, MYO1C, OSR1, SLC25A4, THY1, UBE2N, WDCP

Column: NIHMS1554664-supplement-Sup_DataSet_4.xlsx-GO_AD_FB-Unnamed_287
Genes (13): ABCA3, ANKRD33, CALM2, CD2AP, CLDN1, CLMP, ERG, G6PC2, NEUROG2, PCBP1, PRKCA, S100A10, SGCD

Column: NIHMS1554664-supplement-Sup_DataSet_4.xlsx-GO_AD_FB-Unnamed_288
Genes (13): CTNNB1, CTNNBIP1, CXADR, ETS2, FOXN2, GJA1, MYO1C, NAXE, NDEL1, RNF34, SVIP, TMC8, TPRKB

Column: NIHMS1554664-supplement-Sup_DataSet_4.xlsx-GO_AD_FB-Unnamed_289
Genes (13): AIM2, ANK2, BMP6, CREB3L1, CTNNB1, DDIT4, DDRGK1, LARP1, MARCHF5, PARP10, PLK1, PLRG1, S1PR1

Column: NIHMS1554664-supplement-Sup_DataSet_4.xlsx-GO_AD_FB-Unnamed_290
Genes (13): C14orf39, CCNA2, CHD7, CHST9, ELK4, KCTD6, MAP1A, NPTN, TFDP1, UBL5, XIRP1, ZC3H12A, ZNF217

Column: NIHMS1554664-supplement-Sup_DataSet_4.xlsx-GO_AD_FB-Unnamed_291
Genes (13): ADAM9, ATPAF2, BCL2, ENHO, FOXS1, MAPRE2, NRG1, PAXBP1, PDSS2, PIK3R1, PRKCA, TOGARAM1, UBL5

Column: NIHMS1554664-supplement-Sup_DataSet_4.xlsx-GO_AD_FB-Unnamed_292
Genes (13): CIART, CTR9, FZD2, GOLGA2, HCN1, MMP14, PAM, PCSK9, PPIH, PTAFR, PTEN, PTPRN2, TCAF1

Column: NIHMS1554664-supplement-Sup_DataSet_4.xlsx-GO_AD_FB-Unnamed_293
Genes (13): CCNB2, CEP290, COL1A2, GLB1, HCLS1, IL16, KATNAL2, NMD3, OPA1, RUNX1, SLC16A1, TNIP1, USP19

Column: NIHMS1554664-supplement-Sup_DataSet_4.xlsx-GO_AD_FB-Unnamed_294
Genes (13): ADRB2, EGFR, FIBP, FMNL2, FOS, HEG1, KCNV1, LRIG2, MCU, NPM1, SAFB, SREBF2, STIM1

Column: NIHMS1554664-supplement-Sup_DataSet_4.xlsx-GO_AD_FB-Unnamed_295
Genes (13): AKAP13, DCTN1, EPHA1, HGSNAT, NCK1, NEUROG1, SIN3A, TCAP, TIAM1, TUBA1A, UBE2J1, ZBTB7B, ZNF621

Column: NIHMS1554664-supplement-Sup_DataSet_4.xlsx-GO_AD_FB-Unnamed_296
Genes (13): ADGRG3, DOK2, FSHR, NOC3L, NR1D2, RAB11FIP1, RASEF, RFNG, SPIRE2, SREBF2, TAL1, TUBA1C, WASF2

Column: NIHMS1554664-supplement-Sup_DataSet_4.xlsx-GO_AD_FB-Unnamed_297
Genes (13): CAMK1D, CD1D, EFCAB7, FBP1, GHRL, GMEB1, HOXB2, NCKAP5L, NPPA, NUP62, P2RY1, SACK1A, TRH

Column: NIHMS1554664-supplement-Sup_DataSet_4.xlsx-GO_AD_FB-Unnamed_298
Genes (13): CDKN2B, CLDN3, DHRS4, GAS6, KIFC2, MLLT11, NUP62, NUPR1, RBBP4, RBM4, SLN, TADA3, TAGLN2

Column: NIHMS1554664-supplement-Sup_DataSet_4.xlsx-GO_AD_FB-Unnamed_299
Genes (12): ARL2, BCL2, CACNA1D, CDK2AP2, CDKN2A, F11R, FOXC2, LEPROT, NFIA, PRPF8, RIPK4, VCP

Column: NIHMS1554664-supplement-Sup_DataSet_4.xlsx-GO_AD_FB-Unnamed_300
Genes (13): AGXT, CSNK1E, ITGB2, KCNB1, LEPROT, PPP1CA, RSRC1, SHC3, SOX11, STOML2, TEKT1, TRAIP, ZNF281

Column: NIHMS1554664-supplement-Sup_DataSet_4.xlsx-GO_AD_FB-Unnamed_301
Genes (13): ADAMTS13, ATF3, GIP, HID1, IRGM, NDUFV2, PRKD1, RARG, SART1, TAX1BP3, TCF7L2, TNKS, VWA2

Column: NIHMS1554664-supplement-Sup_DataSet_4.xlsx-GO_AD_FB-Unnamed_302
Genes (13): ACE, ARPC4, ERBB4, HOOK3, JAML, KAT5, KCNC2, NEUROD1, PTPRJ, RMI2, STING1, VAMP2, WFIKKN2

Column: NIHMS1554664-supplement-Sup_DataSet_4.xlsx-GO_AD_FB-Unnamed_303
Genes (13): ABCF3, ARPIN, CEP57, CIB1, CLK2, CTBP2, IFI16, KALRN, KIF5C, MSC, PAK1, RELA, USP17L2

Column: NIHMS1554664-supplement-Sup_DataSet_4.xlsx-GO_AD_FB-Unnamed_304
Genes (13): ARPIN-AP3S2, BDNF, CALR, ESRRA, FAF1, INS, ITGA5, NKX6-1, PCBD1, RDH13, REEP4, RPS3, TRAF6

Column: NIHMS1554664-supplement-Sup_DataSet_4.xlsx-GO_AD_FB-Unnamed_305
Genes (12): ARPC4-TTLL3, DDIT3, DYNLRB2, FEZ1, HESX1, ILK, NPAS4, PCSK7, RPL29, RUFY1, SIGIRR, ZBTB18

Column: NIHMS1554664-supplement-Sup_DataSet_4.xlsx-GO_AD_FB-Unnamed_306
Genes (12): BASP1, MAGEL2, NR1D2, NTNG1, ROR1, SAFB, SMAD2, SNTB2, TAF10, TAOK2, ZFPM1, ZNF148

Column: NIHMS1554664-supplement-Sup_DataSet_4.xlsx-GO_AD_FB-Unnamed_307
Genes (12): ERCC4, HEYL, INS, MED16, NKX2-6, PRTG, PTCH1, ROR2, TCIM, TIRAP, UBE2Q1, VCAM1

Column: NIHMS1554664-supplement-Sup_DataSet_4.xlsx-GO_AD_FB-Unnamed_308
Genes (12): ADRA2A, BDNF, CADM3, CLK3, COA8, CYP3A4, H2AZ1, MYL11, RGS14, TNFRSF4, UCP3, YWHAB

Column: NIHMS1554664-supplement-Sup_DataSet_4.xlsx-GO_AD_FB-Unnamed_309
Genes (12): CD226, CYP11B1, DCXR, DIPK2A, FOSL1, NRIP1, NUDT21, PDLIM5, PITX2, RTEL1, SOX11, USP7

Column: NIHMS1554664-supplement-Sup_DataSet_4.xlsx-GO_AD_FB-Unnamed_310
Genes (12): CACUL1, CAV3, DOC2B, FAM161A, FANCA, FDXR, GOLGA2, HAND2, JUN, NR2F1, PLAG1, S100A11

Column: NIHMS1554664-supplement-Sup_DataSet_4.xlsx-GO_AD_FB-Unnamed_311
Genes (11): ARL6IP4, COMMD6, CTNNBIP1, FOXQ1, GABARAP, GJC1, HSD11B2, NOD2, PTPN14, S100P, SSTR5

Column: NIHMS1554664-supplement-Sup_DataSet_4.xlsx-GO_AD_FB-Unnamed_312
Genes (11): AURKB, CDK1, ITGA2, LRP5, PDE3B, PLCB1, RELN, RRM1, SLC8A1, TBXT, TYMS

Column: NIHMS1554664-supplement-Sup_DataSet_4.xlsx-GO_AD_FB-Unnamed_313
Genes (11): DAZAP2, DCLK2, DHRS3, EDIL3, FIBIN, IL1RAP, NKX2-5, SH2D6, TBX20, TRAPPC2L, ZFPM1

Column: NIHMS1554664-supplement-Sup_DataSet_4.xlsx-GO_AD_FB-Unnamed_314
Genes (11): ESM1, GJA1, GREM2, HDAC2, NEUROD6, NOG, NR2C2, SF3A3, SRR, WNT4, ZNF804A

Column: NIHMS1554664-supplement-Sup_DataSet_4.xlsx-GO_AD_FB-Unnamed_315
Genes (11): ADIPOQ, FOXL2, GBA1, GFI1, GTF2H2C, HNF4G, KRT1, TTLL6, UTRN, YWHAZ, ZNF431

Column: NIHMS1554664-supplement-Sup_DataSet_4.xlsx-GO_AD_FB-Unnamed_316
Genes (11): ANGPTL4, ANXA4, EP400, KIF5B, NEUROD1, NFIL3, PHLDA2, PTPRK, SYK, TBX1, ZNF366

Column: NIHMS1554664-supplement-Sup_DataSet_4.xlsx-GO_AD_FB-Unnamed_317
Genes (11): BANK1, INHBB, JAM3, NDUFB1, OTX2, PELI1, RGMA, TAF7, TMC8, TPPP, WT1

Column: NIHMS1554664-supplement-Sup_DataSet_4.xlsx-GO_AD_FB-Unnamed_318
Genes (11): ALYREF, ANXA2, ATP1A1, BCL2L11, FBN1, MAFF, NSD1, PER1, TBCA, TK1, ZNF675

Column: NIHMS1554664-supplement-Sup_DataSet_4.xlsx-GO_AD_FB-Unnamed_319
Genes (11): ADORA1, CALR, ILK, IRAK4, KCTD5, MAML2, MAP6, PTPRR, RUVBL2, SGCZ, ZNF219

Column: NIHMS1554664-supplement-Sup_DataSet_4.xlsx-GO_AD_FB-Unnamed_320
Genes (11): CD8A, DDRGK1, DNAI2, E2F7, MAPK11, NOG, SCARA5, SLC2A2, TH, THAP7, YWHAB

Column: NIHMS1554664-supplement-Sup_DataSet_4.xlsx-GO_AD_FB-Unnamed_321
Genes (11): ANGPT1, CARD11, EIF3C, EIF4ENIF1, GOLGA2, H3-4, HDAC3, NKX6-1, NRIP1, SPIC, STAC3

Column: NIHMS1554664-supplement-Sup_DataSet_4.xlsx-GO_AD_FB-Unnamed_322
Genes (11): IGF2, KCNV2, NR2F2, OXTR, STING1, TIPARP, TTN, TUBB8B, WT1, WWP2, ZNF202

Column: NIHMS1554664-supplement-Sup_DataSet_4.xlsx-GO_AD_FB-Unnamed_323
Genes (11): ADIPOQ, BCL9L, CPA3, EEF2, KCTD6, MAP3K11, NTRK1, PPEF2, RBM11, ZBTB7C, ZNF143

Column: NIHMS1554664-supplement-Sup_DataSet_4.xlsx-GO_AD_FB-Unnamed_324
Genes (11): FANK1, GLOD4, MLKL, MRTFB, PAQR7, PRKN, SAA1, SUMO3, TIAM1, UCN, ZSCAN21

Column: NIHMS1554664-supplement-Sup_DataSet_4.xlsx-GO_AD_FB-Unnamed_325
Genes (11): DNAH12, EEF1A1, EVPL, KCNG4, MESP1, PAPPA, PLB1, RXRA, TMEM179B, TRIM13, ZFP90

Column: NIHMS1554664-supplement-Sup_DataSet_4.xlsx-GO_AD_FB-Unnamed_326
Genes (11): AIMP1, CHUK, FGF3, HSF1, KLC2, MORF4L1, NRG1, SLC3A2, SLIT3, STAT6, TRAPPC11

Column: NIHMS1554664-supplement-Sup_DataSet_4.xlsx-GO_AD_FB-Unnamed_327
Genes (11): APPL1, CTNNB1, DCTN2, KCTD19, P2RX2, PRKN, SLC9B2, SMAD3, SMYD3, TRIM69, UBA52

Column: NIHMS1554664-supplement-Sup_DataSet_4.xlsx-GO_AD_FB-Unnamed_328
Genes (11): BRAF, CKAP5, DNER, IFIT1, MAT2A, NDUFAF2, NFAM1, NKX3-1, NR2F2, PPP1CC, SEPTIN2

Column: NIHMS1554664-supplement-Sup_DataSet_4.xlsx-GO_AD_FB-Unnamed_329
Genes (11): AIDA, ARID2, ATXN2L, CARTPT, LETM1, MAPT, SKI, SP2, TLR9, TTLL11, ZFP36L1

Column: NIHMS1554664-supplement-Sup_DataSet_4.xlsx-GO_AD_FB-Unnamed_330
Genes (11): BAIAP2, COL3A1, DUSP2, GDF9, H2AX, KDM4D, MFF, PAX5, PYDC2, UBE2L3, ZNF668

Column: NIHMS1554664-supplement-Sup_DataSet_4.xlsx-GO_AD_FB-Unnamed_331
Genes (11): ADAM9, DFFB, INS, NCK1, PPARA, RBPJ, RXRA, RYR1, SHH, SRSF10, TUBB6

Column: NIHMS1554664-supplement-Sup_DataSet_4.xlsx-GO_AD_FB-Unnamed_332
Genes (11): CDC25C, DCXR, LRRK2, MYL6B, NPNT, NUGGC, PPARA, PTF1A, SLC30A8, TCP11L1, TRIM34

Column: NIHMS1554664-supplement-Sup_DataSet_4.xlsx-GO_AD_FB-Unnamed_333
Genes (10): EIF4EBP1, FOXI1, GPER1, HMGB1, KAZN, LIMS1, NACA, PPP1R9A, RMDN1, STXBP6

Column: NIHMS1554664-supplement-Sup_DataSet_4.xlsx-GO_AD_FB-Unnamed_334
Genes (10): ALDH1A1, CDK5R1, COL4A3, HDAC2, NF1, NLGN1, PRPF40A, THAP11, USF1, WNT7B

Column: NIHMS1554664-supplement-Sup_DataSet_4.xlsx-GO_AD_FB-Unnamed_335
Genes (10): KCNC2, MAML3, PAQR9, PCBP1, PDCD6IP, PINK1, SRC, STAT3, SVIL, TBL1XR1

Column: NIHMS1554664-supplement-Sup_DataSet_4.xlsx-GO_AD_FB-Unnamed_336
Genes (10): ATOH8, CLDN4, FASN, GTF2E2, IFNAR2, MYH6, RAB8B, TMED10, TUBAL3, ZNF675

Column: NIHMS1554664-supplement-Sup_DataSet_4.xlsx-GO_AD_FB-Unnamed_337
Genes (10): AKR1C3, AURKB, GSX1, KEL, NLGN1, S100A10, SGPL1, SLC26A5, SV2A, TOPORS

Column: NIHMS1554664-supplement-Sup_DataSet_4.xlsx-GO_AD_FB-Unnamed_338
Genes (10): ADIPOR1, DDRGK1, ESRRG, KCNS3, KLF13, NLGN2, PLN, RCC2, SERPINB13, STXBP4

Column: NIHMS1554664-supplement-Sup_DataSet_4.xlsx-GO_AD_FB-Unnamed_339
Genes (10): ACE, CCDC66, CRABP1, DDX42, FOS, RYR2, SMAGP, STRN3, STYX, TRMT61B

Column: NIHMS1554664-supplement-Sup_DataSet_4.xlsx-GO_AD_FB-Unnamed_340
Genes (10): CALM3, CTR9, DLL1, INSR, KIF5B, MAP6D1, NDST2, PLN, SP7, SRC

Column: NIHMS1554664-supplement-Sup_DataSet_4.xlsx-GO_AD_FB-Unnamed_341
Genes (10): CARD16, CIMAP1D, GALR1, ITGB2, KANK2, KCNG3, MTOR, RSL1D1, SIX2, ZNF830

Column: NIHMS1554664-supplement-Sup_DataSet_4.xlsx-GO_AD_FB-Unnamed_342
Genes (10): BRSK1, CNOT7, CSNK1E, DDRGK1, FGG, FIGN, KCND3, LRRC10, MC4R, ZNF692

Column: NIHMS1554664-supplement-Sup_DataSet_4.xlsx-GO_AD_FB-Unnamed_343
Genes (10): CPNE1, FGA, GPX1, GRK5, JUNB, NCOA6, PRND, SCG5, SHC1, SKA2

Column: NIHMS1554664-supplement-Sup_DataSet_4.xlsx-GO_AD_FB-Unnamed_344
Genes (10): CHD7, EBF2, FCRL3, FGB, KLHL41, MTA1, NKX3-1, PRNP, SFMBT2, TAT

Column: NIHMS1554664-supplement-Sup_DataSet_4.xlsx-GO_AD_FB-Unnamed_345
Genes (9): CALM1, EIF2AK3, FRMD5, MIDN, NEUROD2, NME1, SH2B2, SLC8A1, SMC5

Column: NIHMS1554664-supplement-Sup_DataSet_4.xlsx-GO_AD_FB-Unnamed_346
Genes (9): CEP57L1, CFHR1, KLK6, LAMB2, MALT1, RNPS1, RORB, SQSTM1, ZNF217

Column: NIHMS1554664-supplement-Sup_DataSet_4.xlsx-GO_AD_FB-Unnamed_347
Genes (9): BSG, CEBPB, DEFA1, DENND1B, DPAGT1, ENHO, MAML1, PINX1, RP1L1

Column: NIHMS1554664-supplement-Sup_DataSet_4.xlsx-GO_AD_FB-Unnamed_348
Genes (8): ATOH1, CARD18, CPLX1, LBH, PPP1CA, RASGRP1, SRSF2, TUBA8

Column: NIHMS1554664-supplement-Sup_DataSet_4.xlsx-GO_AD_FB-Unnamed_349
Genes (9): CCNL2, CCPG1, CORO1B, DBF4B, DNAH2, HINFP, IRS1, RBM14, TMCC1

Column: NIHMS1554664-supplement-Sup_DataSet_4.xlsx-GO_AD_FB-Unnamed_350
Genes (7): ARNT2, DEFA3, JUP, KNTC1, RACGAP1, RBM14, SIN3A

Column: NIHMS1554664-supplement-Sup_DataSet_4.xlsx-GO_AD_FB-Unnamed_351
Genes (8): AP5Z1, DEFA1B, OVOL1, P2RY1, RNF213, SEPTIN9, SPTBN2, TPCN2

Column: NIHMS1554664-supplement-Sup_DataSet_4.xlsx-GO_AD_FB-Unnamed_352
Genes (8): AQP1, C1QTNF1, CAMK2N1, CCS, DPP3, FAM110C, NLGN2, SP3

Column: NIHMS1554664-supplement-Sup_DataSet_4.xlsx-GO_AD_FB-Unnamed_353
Genes (7): DYNLT2, HRAS, MAPKAPK2, MYRIP, RELA, RPL15, UGT1A1

Column: NIHMS1554664-supplement-Sup_DataSet_4.xlsx-GO_AD_FB-Unnamed_354
Genes (8): BGLAP, DNAH14, DUSP19, ESRRA, KCTD13, KLC2, SERPINA6, SNURF

Column: NIHMS1554664-supplement-Sup_DataSet_4.xlsx-GO_AD_FB-Unnamed_355
Genes (7): CADM2, DNAAF4, INSM1, KIF18B, KISS1, PDLIM5, SLC22A1

Column: NIHMS1554664-supplement-Sup_DataSet_4.xlsx-GO_AD_FB-Unnamed_356
Genes (7): CKAP5, DDIT3, EGLN2, FZD5, KATNA1, SMARCC1, SYT9

Column: NIHMS1554664-supplement-Sup_DataSet_4.xlsx-GO_AD_FB-Unnamed_357
Genes (6): ARHGAP1, BOK, CHD2, KCNS3, KIF24, TGFBR2

Column: NIHMS1554664-supplement-Sup_DataSet_4.xlsx-GO_AD_FB-Unnamed_358
Genes (6): GRIN1, HES3, KIF5B, MAPT, PTPN2, TRAT1

Column: NIHMS1554664-supplement-Sup_DataSet_4.xlsx-GO_AD_FB-Unnamed_359
Genes (6): CADPS, MUC20, RUVBL1, SDR16C5, SHTN1, STAT5B

Column: NIHMS1554664-supplement-Sup_DataSet_4.xlsx-GO_AD_FB-Unnamed_360
Genes (6): DYNC2H1, FSHR, RAX2, SFN, SHMT1, SPDYA

Column: NIHMS1554664-supplement-Sup_DataSet_4.xlsx-GO_AD_FB-Unnamed_361
Genes (6): BAIAP2, CAMK2N2, DNAH17, GPR27, NPAS4, TRIM72

Column: NIHMS1554664-supplement-Sup_DataSet_4.xlsx-GO_AD_FB-Unnamed_362
Genes (6): CDK5R1, KCNA3, NR1D2, PRKCD, TRH, TUBB4B

Column: NIHMS1554664-supplement-Sup_DataSet_4.xlsx-GO_AD_FB-Unnamed_363
Genes (6): CDC25A, DHX36, EPS8L2, KCNA2, KIF19, PRKCE

Column: NIHMS1554664-supplement-Sup_DataSet_4.xlsx-GO_AD_FB-Unnamed_364
Genes (6): CD151, DDIT3, DYNC1H1, JAGN1, MIEF2, RICTOR

Column: NIHMS1554664-supplement-Sup_DataSet_4.xlsx-GO_AD_FB-Unnamed_365
Genes (6): ANKRA2, GBA1, NECTIN3, SMAD2, SVIL, UGT2B7

Column: NIHMS1554664-supplement-Sup_DataSet_4.xlsx-GO_AD_FB-Unnamed_366
Genes (6): CHD7, FOSL1, IL31RA, IMPDH2, MYO5A, PLEC

Column: NIHMS1554664-supplement-Sup_DataSet_4.xlsx-GO_AD_FB-Unnamed_367
Genes (6): AQP11, CALR, CDK5, DNAH10, FGG, NR2F1

Column: NIHMS1554664-supplement-Sup_DataSet_4.xlsx-GO_AD_FB-Unnamed_368
Genes (6): ETV4, FGA, KCNG2, MAP1LC3C, PTPN11, YWHAZ

Column: NIHMS1554664-supplement-Sup_DataSet_4.xlsx-GO_AD_FB-Unnamed_369
Genes (6): BEND3, FGB, KIF13B, MYPOP, PDXDC1, SYK

Column: NIHMS1554664-supplement-Sup_DataSet_4.xlsx-GO_AD_FB-Unnamed_370
Genes (6): C2CD2L, DACT1, DNM3, KCTD12, NRXN1, SOX11

Column: NIHMS1554664-supplement-Sup_DataSet_4.xlsx-GO_AD_FB-Unnamed_371
Genes (6): DHCR7, FARSA, PRDX3, PUF60, SIX5, TUBA3C

Column: NIHMS1554664-supplement-Sup_DataSet_4.xlsx-GO_AD_FB-Unnamed_372
Genes (5): ADCY5, ANKRD2, EXOC3, SHARPIN, TGIF1

Column: NIHMS1554664-supplement-Sup_DataSet_4.xlsx-GO_AD_FB-Unnamed_373
Genes (6): CALM1, DCTPP1, NR2C2, PAK2, SPRED1, SULT1B1

Column: NIHMS1554664-supplement-Sup_DataSet_4.xlsx-GO_AD_FB-Unnamed_374
Genes (6): AVPR1A, MB21D2, NHLH2, RCC1, STAT5B, TOGARAM1

Column: NIHMS1554664-supplement-Sup_DataSet_4.xlsx-GO_AD_FB-Unnamed_375
Genes (6): BAG5, C1QTNF1, JUN, KCTD4, PRC1, SCRIB

Column: NIHMS1554664-supplement-Sup_DataSet_4.xlsx-GO_AD_FB-Unnamed_376
Genes (6): BRSK2, DCTN1, FRS2, NEUROG2, PRF1, TIGIT

Column: NIHMS1554664-supplement-Sup_DataSet_4.xlsx-GO_AD_FB-Unnamed_377
Genes (6): CLDN7, FZD4, ILK, KCTD2, MAP10, SUZ12

Column: NIHMS1554664-supplement-Sup_DataSet_4.xlsx-GO_AD_FB-Unnamed_378
Genes (6): ADIPOQ, IST1, MAPK7, SLC22A1, TTLL13, ZBTB7A

Column: NIHMS1554664-supplement-Sup_DataSet_4.xlsx-GO_AD_FB-Unnamed_379
Genes (6): ANXA2, NPM1, NPPA, PER1, PRKCB, TTLL3

Column: NIHMS1554664-supplement-Sup_DataSet_4.xlsx-GO_AD_FB-Unnamed_380
Genes (6): CADM1, CLDN7, GATA2, HAUS3, PLK1, SMAD2

Column: NIHMS1554664-supplement-Sup_DataSet_4.xlsx-GO_AD_FB-Unnamed_381
Genes (6): ARID3B, CTNNA3, EML6, GOLGA2, SHMT2, UCP2

Column: NIHMS1554664-supplement-Sup_DataSet_4.xlsx-GO_AD_FB-Unnamed_382
Genes (6): GPRC5B, HSD11B2, KCNA4, KIF4B, PKP3, ZFPM1

Column: NIHMS1554664-supplement-Sup_DataSet_4.xlsx-GO_AD_FB-Unnamed_383
Genes (6): CRK, FOXS1, HAUS5, KCNB2, RIMS2, SEPTIN9

Column: NIHMS1554664-supplement-Sup_DataSet_4.xlsx-GO_AD_FB-Unnamed_384
Genes (6): ANXA2, CYP2A6, H1-10, NOD2, NRIP1, SOX11

Column: NIHMS1554664-supplement-Sup_DataSet_4.xlsx-GO_AD_FB-Unnamed_385
Genes (5): GCNT4, KCTD16, RAB11B, RAB8A, ZNF746

Column: NIHMS1554664-supplement-Sup_DataSet_4.xlsx-GO_AD_FB-Unnamed_386
Genes (6): CACNB3, DDN, KCNG2, KCTD8, P4HB, TUBB3

Column: NIHMS1554664-supplement-Sup_DataSet_4.xlsx-GO_AD_FB-Unnamed_387
Genes (6): DYNLL2, EEF2, HTR1A, KCNJ12, MRTFB, PLAG1

Column: NIHMS1554664-supplement-Sup_DataSet_4.xlsx-GO_AD_FB-Unnamed_388
Genes (6): ALDH1A3, CFAP206, CTNNB1, FOXE1, RFX7, SHTN1

Column: NIHMS1554664-supplement-Sup_DataSet_4.xlsx-GO_AD_FB-Unnamed_389
Genes (5): EXOC3L1, NEUROG1, RPL14, SACK1B, SEPTIN9

Column: NIHMS1554664-supplement-Sup_DataSet_4.xlsx-GO_AD_FB-Unnamed_390
Genes (5): ATL3, CREB3L2, HMGB1, MLKL, PTPN11

Column: NIHMS1554664-supplement-Sup_DataSet_4.xlsx-GO_AD_FB-Unnamed_391
Genes (5): CAVIN2, HSF1, NDN, NRXN1, PTPRT

Column: NIHMS1554664-supplement-Sup_DataSet_4.xlsx-GO_AD_FB-Unnamed_392
Genes (5): ADIPOQ, FNTA, IKZF1, MAFA, PTPN1

Column: NIHMS1554664-supplement-Sup_DataSet_4.xlsx-GO_AD_FB-Unnamed_393
Genes (5): BACE2, CALHM1, SOX1, SRC, STAT3

Column: NIHMS1554664-supplement-Sup_DataSet_4.xlsx-GO_AD_FB-Unnamed_394
Genes (5): ADAM9, MAFA, MTA1, RXRA, SND1

Column: NIHMS1554664-supplement-Sup_DataSet_4.xlsx-GO_AD_FB-Unnamed_395
Genes (5): HCAR2, KRT10, NKX2-5, SPTAN1, TNIP2

Column: NIHMS1554664-supplement-Sup_DataSet_4.xlsx-GO_AD_FB-Unnamed_396
Genes (5): ABAT, ASCL2, RPS26, TRABD2A, TRIM49

Column: NIHMS1554664-supplement-Sup_DataSet_4.xlsx-GO_AD_FB-Unnamed_397
Genes (5): BMP8A, CD2AP, FOXL2, GRM5, MAPT

Column: NIHMS1554664-supplement-Sup_DataSet_4.xlsx-GO_AD_FB-Unnamed_398
Genes (5): FOXL2, IRS1, MAGI2, POU3F2, RPL23A

Column: NIHMS1554664-supplement-Sup_DataSet_4.xlsx-GO_AD_FB-Unnamed_399
Genes (5): CTNND1, FAM3B, P2RX2, RFX6, ROR2

Column: NIHMS1554664-supplement-Sup_DataSet_4.xlsx-GO_AD_FB-Unnamed_400
Genes (5): ADRA2C, GIGYF2, HBA2, HSF1, RGS14

Column: NIHMS1554664-supplement-Sup_DataSet_4.xlsx-GO_AD_FB-Unnamed_401
Genes (5): C1QTNF12, MIXL1, NBR1, PTK2, RACK1

Column: NIHMS1554664-supplement-Sup_DataSet_4.xlsx-GO_AD_FB-Unnamed_402
Genes (5): ALDH1A3, PTAFR, SMYD3, SNX2, TMEM120B

Column: NIHMS1554664-supplement-Sup_DataSet_4.xlsx-GO_AD_FB-Unnamed_403
Genes (5): EFNA5, KCTD21, MUC1, NPR1, S1PR3

Column: NIHMS1554664-supplement-Sup_DataSet_4.xlsx-GO_AD_FB-Unnamed_404
Genes (5): EMP2, HINT1, IRF7, PLA2G6, RYR1

Column: NIHMS1554664-supplement-Sup_DataSet_4.xlsx-GO_AD_FB-Unnamed_405
Genes (5): DGAT1, LIMS1, SP1, TSPAN4, XRCC6

Column: NIHMS1554664-supplement-Sup_DataSet_4.xlsx-GO_AD_FB-Unnamed_406
Genes (5): MAP3K2, MMP1, PBX1, PPME1, RFX6

Column: NIHMS1554664-supplement-Sup_DataSet_4.xlsx-GO_AD_FB-Unnamed_407
Genes (5): ANXA6, RAB11B, SNAI3, TENM3, YWHAG

Column: NIHMS1554664-supplement-Sup_DataSet_4.xlsx-GO_AD_FB-Unnamed_408
Genes (5): CDH2, PI4KA, PRKN, RXRA, SRC

Column: NIHMS1554664-supplement-Sup_DataSet_4.xlsx-GO_AD_FB-Unnamed_409
Genes (5): ATF7, BLM, FFAR3, TWF2, ZNF395

Column: NIHMS1554664-supplement-Sup_DataSet_4.xlsx-GO_AD_FB-Unnamed_410
Genes (5): IRS2, KIF5B, LYN, PPARA, S100A10

Column: NIHMS1554664-supplement-Sup_DataSet_4.xlsx-GO_AD_FB-Unnamed_411
Genes (5): CYP2R1, EEF1G, H4C16, PPM1D, TEAD1

Column: NIHMS1554664-supplement-Sup_DataSet_4.xlsx-GO_AD_FB-Unnamed_412
Genes (5): CAVIN3, ITGB3, MITF, PCLO, SLC22A6

Column: NIHMS1554664-supplement-Sup_DataSet_4.xlsx-GO_AD_AB-intersection
Genes (193): ABCA7, ABCC8, ADSS2, AGK, AKAP8L, AKR7A2, ALS2, ANK1, AP2B1, AP4E1, APBB3, APC2, APOA4, ARFRP1, ARHGEF5, ASPM, ATP1A2, ATP2A3, ATP2B4, ATP6V0A1, ATXN3, AURKA, BAD, BAIAP3, BCL3, BMP7, CA12, CACNA1G, CACNA2D2, CACNG3, CASP10, CCNT2, CD38, CD44, CD9, CDH3, CFLAR, CFTR, CHMP2B, CHRNE, CLPTM1, CLU, CNN2, CNOT3, CNOT4, COPZ2, CPSF1, CRLF1, CRY1, CTNNA1, CX3CL1, CYP26B1, CYP2W1, CYP51A1, DCN, DDX1, DDX54, DHX33, DKK3, DVL2, EDN1, EHD3, ELAC2, ENO3, ENPP4, EP300, EPHA3, ERCC1, EXOSC7, FBXL3, FGF4, FGR, FKBP4, FNIP2, FSCN1, FUCA2, GCLC, GHR, GNAI3, GOPC, GPC1, GSDMD, HDAC7, HDAC9, HSD3B7, HSP90AA1, HSPB6, IFNA8, IL20RA, ISL1, ITGA2B, ITGAL, KDM1A, KDM7A, KITLG, KMT2C, KMT2E, KRIT1, LAP3, LASP1, LGALS14, LIMA1, LTF, LUC7L, M6PR, MAD1L1, MAPK8IP2, MARK4, MCM6, MDH1, METTL22, MLXIPL, MPO, MRE11, MTMR7, MVP, NDUFAB1, NDUFAF7, NFYA, NGEF, NLK, NME1-NME2, NOP58, NR1H3, OPRK1, OSBPL5, PAFAH1B1, PAX7, PHF20, PICALM, PILRA, PKD1, PKN2, PLAUR, PLEKHO1, PLG, PLTP, PMM1, POLD1, POLDIP2, POLR3B, POU1F1, PPP1R12A, PRDM1, PRKCQ, PSEN1, PTK2B, RAB27B, RAB7A, RB1CC1, RBM5, RBP2, RHOA, RHOBTB2, RIN3, RNF10, ROCK1, RORA, RPUSD1, RRAGD, RSF1, SAMD4A, SARM1, SCARF1, SEMA3F, SEZ6, SIRT1, SIRT6, SLC44A1, SLC7A2, SLC7A9, SNU13, SNX1, SOX8, SPAG9, SPI1, STX4, SYPL1, TBXA2R, TBXAS1, TFRC, TOMM22, TRIM32, TRIT1, TSG101, USP2, UTP18, VASH1, VIM, WNT16, XYLT2, YBX3, ZIC2

Column: NIHMS1554664-supplement-Sup_DataSet_4.xlsx-GO_AD_AB-Unnamed_10
Genes (251): AARS1, ABCA7, ABCC8, ACACB, ADAP1, ADSS2, AGK, AKAP11, AKAP8L, ALDH3B1, ANXA11, AP2B1, AP2S1, AP4E1, APOA4, APOE, APP, ARFGEF1, ARID4A, ATG5, ATP1A2, ATP6V0A1, ATP8B1, AURKA, BAD, BAIAP3, BCL3, BRCA1, CACNA1G, CACNG3, CANX, CASP8, CASR, CCL26, CCM2L, CD33, CD44, CD74, CDC27, CDC42, CDH3, CDIPT, CDK14, CDK5RAP1, CFLAR, CFTR, CHAT, CHERP, CHMP2B, CHMP4B, CLEC16A, CLEC4M, CLPTM1, CLU, CNN2, CNOT3, COX15, CPEB3, CREBBP, CRHR1, CROCC, CS, CTDP1, CTNNA1, CTNNA2, CX3CL1, CYP2C18, DDX19B, DEPDC5, DGKG, DTL, DTNBP1, DVL2, EDN1, EHD3, ENO3, EPHB2, ERBB3, ERCC2, ERCC8, ERH, FARP2, FGFR2, FKBP1A, FKBP4, FUS, GCFC2, GLI2, GNAI3, GNPNAT1, GOLGA5, GOPC, GRHL2, GRIN3B, HDAC4, HDAC7, HDAC9, HEXB, HIF1A, HSP90AA1, HSPB6, ICAM1, IDE, IFNA21, IFNA8, IFT20, IGF2BP2, INTS2, IRAK3, ISL1, ITGA2B, ITK, ITPKC, KCNAB2, KDM1A, KDM2B, KIF1B, KITLG, KMT2E, LASP1, LGMN, LILRB2, LTBP1, MAP4K5, MAPK8IP2, MARK4, MATK, MBTD1, MCM6, MPP2, MRE11, MT3, MTA3, MVP, MYLIP, NCK2, NFKBIA, NGEF, NHERF1, NLRP2, NME1-NME2, NOP58, NOS2, NSF, NUAK1, NUDCD3, NUP160, OPA3, OPN4, PABPC4, PAFAH1B1, PALM, PARP3, PDK4, PFKFB2, PGLYRP1, PHACTR2, PI4K2B, PIAS2, PICALM, PIK3CB, PIK3CG, PILRB, PKN2, PLAUR, PLXND1, POLD1, POLR2E, POLR3B, PPP1R15A, PPP1R37, PPP5C, PRKACA, PRKCQ, PRMT5, PROM1, PRPF31, PRPF6, PRSS8, PTCD1, PTCD2, PTK2B, PVR, PYCARD, RAB27B, RAB7A, RABEP1, RAD52, RANGAP1, RC3H1, REST, RETSAT, RHOA, RNF10, ROCK1, RORA, ROS1, RPA2, RPS24, RPUSD1, RTN2, SARM1, SCARF1, SCIN, SCN4A, SEMA3G, SETD1A, SEZ6, SIRT1, SLC25A13, SLC38A7, SLC4A7, SLC6A15, SLC7A8, SMARCE1, SNU13, SPAG9, SPMAP2, SPRTN, SREBF1, STAP1, STAT5A, STAU2, STRAP, STX1B, STX4, SYNE2, TBX21, TBX5, TBXA2R, TCF3, TCOF1, TFAP2B, TFRC, TIMP2, TMEM106B, TMEM33, TP63, TRAPPC6A, TSR3, TYMP, UPF1, UQCRC1, USP2, UTP18, VAMP3, VPS35, VPS50, WDR76, WWTR1, ZRANB3
